Gene lists read by software from the paper's tables and supplementary files (Rummagene). Names were converted to human gene symbols, whatever the organism studied; row order is not kept.

Genes (9): MAPK3 AKT1 MAPK1 SRC VEGFA EGFR IL6 JUN STAT3
Column: main.nxml-Table_3-Name

Paper: PMC11279264
